Paper: PMC13357561
Source: Rummagene, which extracts columns of genes from supplementary tables. Genes are given as human symbols even where the study used another organism, and not in the table's order.

Column: 41598_2026_52681_MOESM19_ESM.xlsx-Skinlr-symbol
Genes (839): BBOX1, ZNF667, NUAK2, BDKRB2, STAC, MID1IP1, DCP2, SERPINF1, JCHAIN, ENPP1, BCAS4, PLEKHF1, TENT5A, BLVRB, GCNT2, ABCA4, LY6E, KCNMB1, HSD17B6, NKX3-2, MZB1, PCSK1N, BCL11A, CCDC87, FBXL7, DAAM2, ADIPOR2, CDKN1C, STK11, HOXA4, CD79A, DZIP1, AP1G2, TGFB3, UNKL, ART3, TIMP3, CNGA1, AGT, NRG2, EOGT, C4BPA, CRABP1, NFIX, HSPB2, PAX9, GASK1B, CYP4F8, ISLR, ELF5, ROR1, ABAT, CEACAM5, FZD9, MAGEB1, SMIM14, CRTAC1, GALNT10, SH3GL2, SLCO5A1, GABRB2, NCAM1, RGL1, ARSL, GPM6B, TF, KLF4, CA6, ROPN1B, SULT2B1, FRRS1L, FMOD, RBM7, REEP1, NEDD9, AK5, ECEL1, FAM149A, MYO5C, MUC16, KLF2, SPHK1, RHOH, FXYD6, SLC44A4, ABCA12, ASCL1, ZNF426, PRRX1, DNALI1, MLLT11, CYP26B1, SOSTDC1, PCK2, CPA3, KCNK5, TM7SF2, POLD4, GALNT14, QPRT, GFRA3, PROM1, PTGS2, NES, RBP1, NFATC4, PLIN2, PAPSS1, ARRB1, PAPPA, SIX3, PI3, SLC27A2, LASP1, GJB1, OTOR, PCDH8, TLCD3A, LRRC31, TRIM3, CXCL2, PRKACB, NUDT11, ERBB4, COL11A2, FGF2, TCIM, SLC12A1, VEZT, TMPRSS3, SLC6A15, RAB27B, SLC6A14, ID1, NFASC, FAM171A1, ZNF391, EFNA3, TSPAN1, NTRK3, ZNF286A, SMCO4, ZNF135, POLR3D, DYRK3, AUH, PPEF1, CBR3, DIO1, SKAP1, ZNF124, HACD1, PRKX, KLF5, MPZL2, ACOX2, FZD7, CRY2, CFI, MMP11, SRPX, CDK2AP1, PRRG1, MDFI, ESR1, KLK10, SBSPON, INPP4B, FICD, WWC2, P4HTM, COL5A2, MFGE8, BAHD1, RCAN1, GUCY1A1, LMO1, STK32B, TNS3, LUM, TSPAN15, BAIAP3, GSTP1, IL20RA, SEMA3E, CWH43, NRN1, PRG2, CHST15, CXCL14, CRLF1, AGBL3, TLR2, NR4A3, CPLX3, KITLG, KCNS1, AQP1, SERPINI1, CILP, FBP1, DLGAP1, NDRG2, ERMAP, GDF10, FDXR, ACTR3B, EGF, FAT2, GDF5, COL6A3, NHERF2, ST3GAL6, TBC1D30, LY75-CD302, CNTLN, TMEM35A, GALNT6, AREG, FCN3, KCNK2, SIX1, FUT8, CXCL3, KDR, TENT5C, RAPGEF4, ADH1C, FGD6, MOCOS, ITGB8, MAP2, CSN3, CCAR2, MISP, AGR2, NID2, SLC25A37, KRT17, FXYD6-FXYD2, AMIGO2, ARSF, APBA2, CAB39L, TCP11, ITGB5, HOXB2, SPSB1, KIF1A, TET1, ADGRL4, TSPYL5, TRIL, HR, SNED1, PDZK1IP1, PSME1, TEK, FAM107A, TLE3, ATP2B1, SLC48A1, PRNP, DCN, CALCB, FOLR1, CPT1A, C1orf116, CPA4, MRAS, PRELID3A, KALRN, SORBS2, MGST2, ARMCX2, TBC1D9, ZIC4, GABRA5, GDE1, PRDX4, CTF1, COL3A1, ZNF280B, SYT1, KIF13B, CD83, AMACR, PARP11, TDO2, DPT, C21orf91, PLAGL1, NMB, PHF24, MAPK4, ZNF671, HOXA5, SCUBE2, RUNX1T1, ST8SIA1, ELAVL2, DPYSL3, TARBP1, P3H2, PTGIS, TRIM17, JRKL, HIF3A, RRAGD, ANP32E, MYB, PSMG1, GSDME, ZNF471, COL10A1, PCSK1, GNRH1, EFNA5, ACP3, CHODL, MMRN1, BCAP29, PLS1, SH2D4A, LCT, BMP4, RTL8A, ZNF492, SOX9, THTPA, HSPB1, ATF3, ATP2B2, DIPK1A, TTYH1, COL5A1, ALDH1A3, OGFRL1, NPPC, FNDC4, GPRC5B, PAX6, COL1A1, MAN1C1, CEACAM6, MSX2, PDE3A, ACTA2, ZNF750, KIAA1549L, ADGRA3, AR, GAL, ANXA9, CACNA1H, ARG2, ASB8, FGF13, FOXD2, DSC3, CGREF1, NFIB, MAMLD1, SEMA3G, TEP1, EGFR, SCD5, TOX3, RYR3, ITM2C, TUSC3, RECK, TP53BP2, HEPH, SPP1, NAIP, OVGP1, PLEK2, VEGFC, UCHL1, MACROH2A2, NUAK1, ST6GALNAC5, SIDT1, C1QTNF3, PDE7B, MST1R, COL11A1, CST3, LFNG, ACTG2, MCAM, AOX1, TESK2, NLGN4X, PDGFD, SERPINA3, SLC46A3, CD22, TFCP2L1, SPAG1, ARHGEF10L, CXCL5, ANKRD6, POLR2E, SYNM, SLC43A3, VASH2, PLEKHO1, KCNB2, CXCL12, CEP135, UCP2, C2orf72, TSPAN13, CCND1, SLC2A14, CHI3L2, CEACAM7, SMO, FRZB, SCGB2A2, STK39, RBM34, FOXC1, TLE4, TSPAN9, RDH16, KLK5, FCN2, KLK8, TNNT2, VLDLR, GRM2, PDGFRB, TRIM29, PNMA8A, GNAI1, FBXW7, CPM, OAZ3, VAX2, RFX4, SYT17, PTGFR, KCNN4, ETV6, TSPAN31, MMP13, CA3, PXMP4, IFT88, EPHB1, GPR173, AFF3, KLHDC8A, SLPI, SIGIRR, ADD2, EPB41L4A, POF1B, IFI27, SERGEF, TCF4, RASAL1, ROBO3, SLC27A6, TPST2, ADGRG2, CHST3, TUBAL3, PLEKHA4, VGLL1, CCR7, KLK7, PLEKHF2, HOXB6, SPATA20, GSE1, TMEM176A, BTG3, THY1, DHRS2, TACC1, COL5A3, SLC26A2, NEDD4, TCEAL9, FAM184A, TBX19, SREBF1, PLAT, LIMA1, FOXD1, LIPG, HSPB3, LAMA1, CPS1, TRIB3, CALCA, ADAMTS8, EPHB3, RETSAT, CPA2, S100B, ARHGEF9, LRP8, RGS1, TMC5, FAM234B, G6PD, RASL12, PDE1C, EFNA4, TFPI, TMPRSS6, NQO1, LRAT, CX3CL1, YAF2, PLOD1, PRR15L, PTPRU, SLC67A1, KIF1B, PFKP, KLF11, MET, POSTN, IL12RB2, RAB11FIP1, FBN1, HS3ST3A1, PIP, CDH5, LTBP1, SPG11, RAP1GAP, THSD4, KRT81, STAMBPL1, MCTP2, CHN2, TUBB6, SLC7A5, PHLDA1, NIPSNAP3B, UBL3, TCL1B, DKK2, IQCJ-SCHIP1, EMP2, CHI3L1, SLC1A1, DMD, OLAH, PTX3, FGG, AHNAK, ALOX15, GREM1, SERPINB5, SHISAL1, GSR, WASF1, PXDN, MCRS1, FABP7, IL32, FAT1, MATN4, GPR161, LPL, DMRT1, ADH1B, CLIP4, RND1, EPOR, CRYAB, TBC1D15, TPPP3, FLAD1, GRAMD1C, S100A1, CNTNAP2, SLC24A3, BRINP1, CXCL1, SCPEP1, RASSF9, SELENOP, EFNA1, WFDC1, SLC4A8, HSD17B8, BOLA1, CYP2E1, EGFL6, IQGAP2, OPRPN, KRT18, NOTCH1, PRSS16, PRUNE2, GUCY1A2, TSC22D3, AGPAT4, SLC16A1, PDLIM2, CALCRL, AOC1, IGFBP5, SPINK4, MGAT4A, MVP, BIK, HSPB6, FMO5, CYP4F11, CLUL1, SFT2D2, LPIN1, HOXB3, CDKN2A, TMEM144, KIR2DL1, FSCN1, CCNE1, COL1A2, SYBU, KLK6, FAHD2A, ADAMTS9, DEFB1, DRC9, PCDHB3, KCNS3, IL6, DNAJC12, DUSP5, CYB5A, RAB26, F5, PLA2G4A, SULF1, TMEM158, SMPD3, ID3, ETV3, CCNA1, PLAAT2, HOXB9, ADORA1, SCRG1, TMSB15B, ARMCX1, CTPS1, CORO2A, MAGEA12, GABRP, SERPINE2, AADAC, URB2, UGT8, CA14, ENPEP, CDH13, AKR1B10, JADE1, DPM3, CCDC15, SOX13, AOC3, PRSS23, FLT3, XBP1, GPX2, PTP4A1, PAK1IP1, FOXA1, PID1, RARRES1, CYP1B1, EMCN, LALBA, GNG4, ZC4H2, RALGPS2, MPL, PODXL, MRPL9, SLC9A2, PAK3, NPAS3, TFF3, TTC13, SYTL2, KLHL21, KHDRBS3, RGCC, ELAC1, KCNJ16, DDX25, KRT6B, CA12, FLRT3, LRRC15, THBS3, SEMA6C, RTN2, SOX10, AKR7A3, TCF7L1, SPRY4, HPX, RARRES2, PGAP3, KRT5, TGM5, TMPRSS5, DACH1, VPS72, CDK18, CYP2B6, BACE2, SERTAD3, CYP4B1, TAF7L, REPS2, ARHGEF16, BLNK, ZNF484, WLS, FOXG1, UTP25, CETP, TTC31, SPARC, RIC3, BATF, LDHB, VCAM1, MAGEB4, CNTFR, FAR2, IFRD1, SIRPA, SCARA3, FILIP1L, KIT, SFRP1, CALCOCO2, CSRP2, ELAPOR1, MAB21L4, FGB, KATNIP, FBLN5, PLAAT4, CD320, DOK5, DSC2, JAM3, PHGDH, NAT1, RNF43, BAG2, EDN3, GRM6, CHST2, YOD1, TCEAL2, DACT1, CRISPLD2, VAV3, FOXL1, S100A14, HERC5, SLC16A5, TUBB4A, RGS17, ATP1B2, CACNG4, RPH3AL, PDGFB, PACC1, C9orf40, SPDEF, SEMA6A, MYG1, CCL22, SCNN1A, WWP1, FAABTP, KLF15, MCF2, GAL3ST4, CRYL1, WASF3, CDK17, CADM1, GFOD1, ARHGAP22, TRHR, GSPT2, KRR1, RGL3, HMGCS2, SH3BP5, FAH, RTP4, CCL21, MSLN, SCD, HEY2, MAP1LC3C, CCDC82, PDE9A, OCA2, IVD, COBL, RABEP2, ITGA7, SMPDL3B, BCAS1, DNAJC22, UST, TPCN1, TDRKH, DNASE2B, FZD4, EN1, ZNF232, GJC1, GRM4, PHACTR1, EPN3, APOD, SIK1
